Gene lists read by software from the paper's tables and supplementary files (Rummagene). Names were converted to human gene symbols, whatever the organism studied; row order is not kept.

Genes (12): APOB ARPC3 ATP5F1B CTTNBP2 DDX3X EIF4A1 H2BC13 HSPA8 NUP153 RFC4 RPL24 TPM4
Column: pone.0029472.pdf-0-Gene_Name

Paper: PMC3256144
